Paper: PMC11399272 (part 1 of 2)
Source: Rummagene, which extracts columns of genes from supplementary tables. Genes are given as human symbols even where the study used another organism, and not in the table's order.

Column: 42003_2024_6839_MOESM8_ESM.pdf-1-AOC3
Genes (42): APH1B APMAP APOC1 APOF APOM AQP1 AQP6 ARHGAP17 ARSJ ASAH2 ASIC1 ASPN ATP13A1 ATP1A4 ATP2C2 ATP7B ATRN AVPR2 B4GALT1 BACE2 BAMBI BDKRB1 BEST1 BMP1 BMP6 BOC BPIFB2 BRINP3 BST2 BTN1A1 BTN2A2 BTN3A3 C14orf93 C1QBP C1QTNF2 C1QTNF9B C3 C5AR2 C6orf89 C8G CA11 MTNAP1

Column: 42003_2024_6839_MOESM8_ESM.pdf-1-AOC3_1
Genes (42): APLN APMAP APOC1 APOH APOM AQP1 AQP7 ARHGEF1 ARSK ASAH2 ASIC2 ASPRV1 ATP13A1 ATP1A4 ATP4A ATP9A ATRNL1 AXL B4GAT1 BAG6 BASP1 BDKRB1 BEST2 BMP10 BMP7 BOC BPIFB3 BRS3 BTBD17 BTN1A1 BTN2A2 BTNL2 C11orf24 C15orf61 C1QC C1QTNF3 C1R C3AR1 C7 C8G CA11 IL40

Column: 42003_2024_6839_MOESM8_ESM.pdf-1-AP2A2
Genes (42): APLNR APMAP APOC2 APOH APOO AQP10 AQP7 ARHGEF2 ART3 ASAH2 ASIC2 ASTN1 ATP13A2 ATP1B1 ATP4B ATP9B ATRNL1 AZGP1 BACE1 BAGE BCAM BDKRB2 BEST3 BMP10 BMP8A BPI BPIFB4 BSG BTC BTN2A1 BTN3A1 BTNL3 C16orf89 C19orf18 C1QL1 C1QTNF4 C1RL C3AR1 C5orf46 C7 C8G CA12

Column: 42003_2024_6839_MOESM8_ESM.pdf-1-APBB1
Genes (38): APLP1 APOA1 APOC3 APOL1 APP AQP11 ARL6IP5 ART3 ASGR1 ASIC3 ATP10D ATP13A4 ATP1B2 ATP5F1A ATRAID ATRNL1 AZGP1 BACE1 BCAN BDNF BEST3 BMP15 BMP8B BPI BPIFB6 BSG BTC BTN2A1 BTN3A1 BTNL8 C16orf89 C1QL2 C1QTNF5 C1S C1orf210 C4BPA C9 CA12

Column: 42003_2024_6839_MOESM8_ESM.pdf-1-APCDD1
Genes (43): APLP1 APOA1 APOC4 APOL1 APP AQP2 AQP8 ARMH4 ART4 ASGR1 ASIC3 ATP10D ATP1A1 ATP1B3 ATP6AP2 ATRAID AVP B2M BACE1 BAGE3 BCAN BDNF BEST4 BMP2 BMPER BPIFA1 BPIFC BSG BTD BTN2A1 BTN3A2 BTNL8 C11orf87 C16orf89 C1QL3 C1QTNF6 C1orf54 C2 C4BPB C6 C8A C9 CA12

Column: 42003_2024_6839_MOESM8_ESM.pdf-1-APCS
Genes (42): APLP2 APOA2 APOD APOL4 APP AQP3 AQP8 ARSF ART5 ASGR2 ASIC4 ATP11A ATP1A2 ATP2B2 ATP6V0A2 ATRAID AVPR1A B2M BACE1 BAGE4 BCAN BEAN1 BGLAP BMP3 BMPR1A BPIFA2 BRICD5 BSND BTLA BTN2A2 BTN3A2 BTNL9 C17orf67 C1QA C1QL4 C1QTNF7 C6 C8A CA14 CFAP95 FREY1 NICOL1

Column: 42003_2024_6839_MOESM8_ESM.pdf-1-APELA
Genes (42): APLP2 APOA4 APOE APOL4 AQP1 AQP4 AQP9 ARSF ARTN ASGR2 ASIC5 ATP11B ATP1A3 ATP2B3 ATP6V0A4 ATRAID AVPR1B B3GAT1 BACE2 BAGE5 BCHE BEST1 BGN BMP4 BMPR1B BPIFA3 BRICD5 BSPH1 BTLA BTN2A2 BTN3A2 BTNL9 C1QB C1QTNF1 C1QTNF8 C2orf66 C5AR1 C6orf120 C8B CA2 S1PR3 SPRING1

Column: 42003_2024_6839_MOESM8_ESM.pdf-1-APH1B
Genes (43): APLP2 APOA5 APOE APOLD1 AQP1 AQP5 ARC ARSI ASAH1 ASIC1 ASIP ATP11C ATP1A4 ATP2B4 ATP6V0E1 ATRN AVPR2 B4GALT1 BACE2 BAIAP2L2 BCHE BEST1 BLK BMP5 BMPR2 BPIFB1 BRINP2 BST1 BTLA BTN2A2 BTN3A3 C1QBP C1QTNF12 C1QTNF9 C2orf69 C5AR1 C6orf15 C8B C9orf72 CA4 MTNAP1 POPDC1 UQCC6

Column: 42003_2024_6839_MOESM8_ESM.pdf-2-CACNA1C
Genes (43): CACNA2D4 CACNG2 CADM1 CALCR CALR CAMK2N1 CAPN10 CATSPER3 CBLIF CBLN4 CCER2 CCL13 CCL2 CCL27 CCL7 CCN5 CCR3 CCR9 CD109 CD164 CD1A CD200 CD209 CD244 CD276 CD300LB CD320 CD3D CD40 CD46 CD53 CD5L CD7 CD79A CD86 CD8B CD96 CDCP1 CDH15 CDH2 CDH5 CDHR1 CDNF

Column: 42003_2024_6839_MOESM8_ESM.pdf-2-CACNA1G
Genes (43): CACNA2D4 CACNG3 CADM1 CALCR CALR CAMLG CARTPT CATSPER4 CBLIF CCBE1 CCK CCL14 CCL20 CCL28 CCL8 CCN6 CCR4 CCR9 CD14 CD164 CD1A CD200 CD209 CD244 CD276 CD300LB CD320 CD3E CD40LG CD46 CD55 CD6 CD7 CD79B CD86 CD8B CD96 CDCP1 CDH16 CDH20 CDH6 CDHR1 CDON

Column: 42003_2024_6839_MOESM8_ESM.pdf-2-CACNA1S
Genes (43): CACNB1 CACNG4 CADM2 CALCRL CALU CAMP CASP4 CATSPERD CBLN1 CCDC126 CCKAR CCL14 CCL21 CCL3 CCN1 CCNYL1 CCR5 CCR9 CD14 CD164L2 CD1B CD200R1 CD209 CD247 CD28 CD300LD CD33 CD3G CD40LG CD47 CD55 CD6 CD70 CD80 CD8A CD8B CD99 CDCP2 CDH16 CDH22 CDH6 CDHR2 CDSN

Column: 42003_2024_6839_MOESM8_ESM.pdf-2-CACNA2D1
Genes (43): CACNB1 CACNG5 CADM3 CALHM1 CALY CANT1 CASR CATSPERE CBLN1 CCDC134 CCKBR CCL15 CCL22 CCL3L1 CCN1 CCR1 CCR6 CCRL2 CD151 CD177 CD1C CD200R1 CD22 CD247 CD300A CD300LF CD33 CD4 CD44 CD47 CD58 CD6 CD70 CD81 CD8A CD8B2 CD99L2 CDH1 CDH17 CDH23 CDH7 CDHR3 CDSN

Column: 42003_2024_6839_MOESM8_ESM.pdf-2-CACNA2D2
Genes (43): CACNB1 CACNG5 CADM3 CALHM3 CAMK1G CANT1 CATSPER1 CATSPERE CBLN2 CCDC3 CCKBR CCL16 CCL23 CCL3L1 CCN2 CCR1 CCR6 CCRL2 CD160 CD177 CD1D CD200R1 CD22 CD248 CD300C CD300LF CD34 CD4 CD44 CD47 CD58 CD63 CD72 CD82 CD8A CD8B2 CD99L2 CDH10 CDH18 CDH24 CDH7 CDHR4 CEACAM1

Column: 42003_2024_6839_MOESM8_ESM.pdf-2-CACNA2D2_1
Genes (43): CACNB3 CACNG6 CADM4 CALHM4 CAMK2A CANT1 CATSPER2 CATSPERG CBLN3 CCDC70 CCL1 CCL17 CCL24 CCL4 CCN2 CCR10 CCR7 CCRL2 CD163 CD180 CD1E CD200R1 CD22 CD27 CD300E CD300LG CD36 CD40 CD44 CD48 CD59 CD63 CD74 CD83 CD8B CD9 CD99L2 CDH11 CDH18 CDH26 CDH8 CDHR4 CEACAM1

Column: 42003_2024_6839_MOESM8_ESM.pdf-2-CACNA2D2_2
Genes (43): CACNB4 CACNG7 CALCA CALHM6 CAMK2D CAPG CATSPER2 CATSPERG CBLN3 CCDC70 CCL1 CCL18 CCL25 CCL4L1 CCN3 CCR10 CCR7 CD163 CD19 CD2 CD200R1L CD226 CD274 CD300H CD302 CD37 CD40 CD44 CD5 CD59 CD68 CD74 CD84 CD8B CD93 CD99L2 CDH12 CDH19 CDH3 CDH9 CDHR5 CEACAM1 UQCC4

Column: 42003_2024_6839_MOESM8_ESM.pdf-2-CACNA2D3
Genes (43): CACNG1 CACNG8 CALCB CALN1 CAMK2G CAPN1 CATSPER2 CBARP CBLN4 CCDC80 CCL11 CCL19 CCL26 CCL5 CCN4 CCR2 CCR8 CD101 CD163L1 CD19 CD200 CD207 CD24 CD274 CD300H CD302 CD38 CD40 CD46 CD52 CD5L CD69 CD74 CD84 CD8B CD96 CDCP1 CDH13 CDH2 CDH4 CDHR1 CDIPT CEACAM1

Column: 42003_2024_6839_MOESM8_ESM.pdf-3-CEACAM4
Genes (43): CELA2B CES4A CFD CFP CHADL CHIT1 CHRDL2 CHRM3 CHRNA3 CHRNA7 CHRNG CKLF CLCA4 CLCN5 CLDN14 CLDN2 CLDN4 CLEC10A CLEC18A CLEC2B CLEC4D CLEC5A CLIC1 CLPS CLSTN1 CMKLR1 CMTM7 CNGB3 CNNM4 CNTFR CNTNAP1 COL13A1 COL20A1 COL26A1 COL6A2 COLQ CPA2 CPE CPXM1 CRB2 CRHBP CRISP3 CRTAC1

Column: 42003_2024_6839_MOESM8_ESM.pdf-3-CEACAM5
Genes (43): CELSR1 CES5A CFH CGA CHGA CHL1 CHRFAM7A CHRM4 CHRNA3 CHRNA9 CHRNG CKLF CLCA4 CLCNKB CLDN15 CLDN20 CLDN5 CLEC10A CLEC18B CLEC2D CLEC4E CLEC6A CLIC4 CLPSL1 CLSTN1 CMKLR1 CNDP1 CNIH2 CNP CNTN1 CNTNAP2 COL15A1 COL21A1 COL28A1 COL6A2 COMP CPA4 CPLX3 CPXM2 CRB3 CRHBP CRISPLD1 CRTAC1

Column: 42003_2024_6839_MOESM8_ESM.pdf-3-CEACAM6
Genes (43): CELSR2 CETP CFHR1 CGB1 CHGB CHL1 CHRFAM7A CHRM5 CHRNA4 CHRNB1 CHST9 CLC CLCF1 CLCNKB CLDN16 CLDN22 CLDN6 CLEC11A CLEC18C CLEC2D CLEC4F CLEC7A CLIC5 CLPSL2 CLSTN2 CMTM2 CNGA1 CNIH3 CNPY4 CNTN2 CNTNAP3 COL17A1 COL23A1 COL3A1 COL8A1 COMT CPA5 CPM CPZ CREG1 CRHR1 CRISPLD2 CRTAM

Column: 42003_2024_6839_MOESM8_ESM.pdf-3-CEACAM7
Genes (43): CELSR3 CFB CFHR2 CGB2 CHI3L1 CHODL CHRM1 CHRNA1 CHRNA4 CHRNB2 CHSY1 CLC CLCN1 CLDN1 CLDN17 CLDN23 CLDN7 CLEC12A CLEC19A CLEC2D CLEC4F CLEC7A CLIC6 CLPTM1 CLSTN3 CMTM3 CNGA2 CNMD CNR1 CNTN3 CNTNAP3B COL19A1 COL23A1 COL4A3 COL9A1 COMT CPA6 CPN1 CR1 CREG2 CRHR1 CRLF1 CRTAP

Column: 42003_2024_6839_MOESM8_ESM.pdf-3-CEACAM8
Genes (43): CELSR3 CFB CFHR3 CGB3 CHI3L2 CHODL CHRM1 CHRNA1 CHRNA4 CHRNB3 CIB1 CLCA1 CLCN2 CLDN10 CLDN18 CLDN24 CLDN8 CLEC12B CLEC1A CLEC3A CLEC4G CLEC7A CLMP CLPTM1 CLTRN CMTM4 CNGA3 CNMD CNR1 CNTN4 CNTNAP4 COL1A1 COL25A1 COL6A1 COL9A2 CORIN CPB1 CPN1 CR1L CRELD1 CRHR2 CRLF2 CRTAP

Column: 42003_2024_6839_MOESM8_ESM.pdf-3-CEL
Genes (43): CEMIP2 CFC1 CFHR4 CGB7 CHIA CHRD CHRM1 CHRNA10 CHRNA5 CHRNB4 CILP CLCA1 CLCN2 CLDN11 CLDN18 CLDN25 CLDN9 CLEC12B CLEC1B CLEC3B CLEC4G CLEC7A CLMP CLPTM1L CLU CMTM5 CNGA3 CNNM1 CNR2 CNTN4 CNTNAP5 COL1A1 COL25A1 COL6A1 COLEC10 CORT CPB2 CPN2 CR2 CRELD1 CRIM1 CRLF2 CSF1

Column: 42003_2024_6839_MOESM8_ESM.pdf-3-CELA1
Genes (43): CEND1 CFC1 CFHR5 CGREF1 CHIC2 CHRDL1 CHRM2 CHRNA2 CHRNA6 CHRND CILP2 CLCA2 CLCN3 CLDN12 CLDN19 CLDN3 CLDND1 CLEC14A CLEC1B CLEC4A CLEC4M CLEC9A CLN3 CLRN1 CLUL1 CMTM5 CNGA4 CNNM2 CNST CNTN5 COCH COL1A2 COL25A1 COL6A2 COLEC11 CP CPD CPO CR2 CRELD2 CRIM1 CRLF3 CSF1

Column: 42003_2024_6839_MOESM8_ESM.pdf-3-CELA2A
Genes (42): CER1 CFC1B CFI CHAD CHID1 CHRDL2 CHRM3 CHRNA3 CHRNA7 CHRNE CKAP4 CLCA2 CLCN4 CLDN14 CLDN19 CLDN34 CLDND1 CLEC17A CLEC2A CLEC4C CLEC4M CLPS CLRN2 CMA1 CMTM6 CNGB1 CNNM3 CNST CNTN6 COL10A1 COL1A2 COL25A1 COL6A2 COLEC12 CPA1 CPE CPQ CRB1 CRH CRISP2 CRP CSF1

Column: 42003_2024_6839_MOESM8_ESM.pdf-4-Unnamed_1
Genes (43): CSF2RB CSMD2 CSPG5 CST7 CTLA4 CTSD CX3CL1 CXCL12 CXCL3 CXCR2 CXCR6 CYSLTR2 DAND5 DCLK1 DEAF1 DEFB108B DEFB115 DEFB124 DEFB131A DEFB136 DHRS13 DIPK2B DKK3 DLK2 DNAJB4 DPEP2 DRAXIN DSC2 DUOX1 EBAG9 EDA EDDM3A EFEMP1 EFNB2 EGFLAM ELAPOR1 EMC10 EMP1 ENO1 ENPP1 ENPP5 ENTPD5 EPCAM

Column: 42003_2024_6839_MOESM8_ESM.pdf-4-Unnamed_3
Genes (43): CSF3 CSN1S1 CST1 CST8 CTNNA1 CTSG CX3CR1 CXCL13 CXCL5 CXCR3 CXorf66 CYTH1 DAPP1 DCN DEFA1 DEFB110 DEFB115 DEFB124 DEFB131B DEFB4A DHRS4L2 DIRAS1 DKK4 DLL1 DNAJC16 DPP10 DRD1 DSC3 DUOX2 EBI3 EDA EDDM3B EFEMP2 EFNB3 EGFR ELAPOR2 EMC7 EMP2 ENO2 ENPP1 ENPP6 ENTPD6 EPDR1

Column: 42003_2024_6839_MOESM8_ESM.pdf-4-Unnamed_5
Genes (43): CSF3R CSN2 CST11 CST9 CTNNB1 CTSK CX3CR1 CXCL14 CXCL6 CXCR3 CYB5D2 CYTL1 DBH DCST1 DEFA3 DEFB110 DEFB116 DEFB125 DEFB132 DES DHRS7B DIRAS2 DKKL1 DLL3 DNASE1 DPP4 DRD2 DSCAM DUOXA1 EBI3 EDA EDIL3 EFNA1 EFR3A EGFR ELFN1 EMCN EMP2 ENOX1 ENPP2 ENPP7 ENTPD8 EPDR1

Column: 42003_2024_6839_MOESM8_ESM.pdf-4-Unnamed_7
Genes (43): CSF3R CSN3 CST2 CST9L CTNS CTSS CXADR CXCL16 CXCL8 CXCR4 CYBA CYYR1 DCBLD1 DCST2 DEFA3 DEFB106A DEFB112 DEFB116 DEFB126 DGCR2 DHRS7C DIRAS3 DLG2 DLL3 DNASE1L2 DPP4 DRD2 DSCAML1 DUOXA1 ECE1 EDA EDN1 EFNA2 EGF EGFR ELN EMCN ENAM ENOX1 ENPP2 ENTPD1 ENTPD8 EPGN

Column: 42003_2024_6839_MOESM8_ESM.pdf-4-Unnamed_9
Genes (44): CSF3R CSNK2B CST3 CSTL1 CTRB1 CUTA CXADR CXCL16 CXCL9 CXCR4 CYBB DAG1 DCBLD2 DCSTAMP DEFA4 DEFB106B DEFB112 DEFB118 DEFB127 DEFB134 DGKB DHRSX DISP1 DLG3 DLL4 DNASE1L3 DPP6 DRD3 DSG1 DUOXA2 ECM1 EDA EDN2 EFNA3 EGFL6 EGFR ELSPBP1 EMID1 ENDOD1 ENOX2 ENPP3 ENTPD1 EPB41L2 EPGN

Column: 42003_2024_6839_MOESM8_ESM.pdf-4-Unnamed_11
Genes (44): CSH1 CSPG4 CST4 CT83 CTRB2 CUZD1 CXCL1 CXCL16 CXCR1 CXCR5 CYBRD1 DAG1 DCC DDR1 DEFA5 DEFB107A DEFB113 DEFB119 DEFB128 DEFB135 DHH DIO3 DKK1 DLG4 DMD DNER DPP7 DRD4 DSG2 DUSP15 ECM2 EDA2R EDN3 EFNA4 EGFL7 EGFR EMB EMILIN1 ENDOU ENOX2 ENPP3 ENTPD2 EPB41L3 EPGN

Column: 42003_2024_6839_MOESM8_ESM.pdf-4-Unnamed_13
Genes (44): CSH2 CSPG5 CST5 CTF1 CTSB CX3CL1 CXCL10 CXCL17 CXCR1 CXCR5 CYSLTR1 DAGLA DCD DDR1 DEFA6 DEFB107B DEFB113 DEFB121 DEFB129 DEFB135 DHH DIO3 DKK1 DLK1 DMKN DPEP1 DPT DRD5 DSG3 DYNAP ECRG4 EDAR EDNRA EFNA5 EGFL8 ELAPOR1 EMC1 EMILIN2 ENG ENPEP ENPP4 ENTPD3 EPB41L3 EPHA1

Column: 42003_2024_6839_MOESM8_ESM.pdf-4-Unnamed_15
Genes (44): CSHL1 CSPG5 CST6 CTHRC1 CTSB CX3CL1 CXCL11 CXCL2 CXCR2 CXCR6 CYSLTR1 DAGLB DCHS1 DDR2 DEFB1 DEFB108B DEFB114 DEFB123 DEFB130A DEFB136 DHRS11 DIPK2A DKK2 DLK2 DMP1 DPEP2 DRAM2 DSC1 DSG4 DYSF ECSCR EDDM13 EDNRB EFNB1 EGFLAM ELAPOR1 EMC10 EMILIN3 ENHO ENPP1 ENPP5 ENTPD3 EPB41L5 EPHA10

Column: 42003_2024_6839_MOESM8_ESM.pdf-5-EPHA5
Genes (43): ARB2A EPHB2 EPYC ERBB4 ERVV-1 EVA1C EXTL2 F12 F2RL1 F5 FADS2 FAM209A FAM3B FAS FBLN5 FCAR FCER2 FCGR2B FCMR FCRL2 FCRLA FGA FGF18 FGF3 FGFBP1 FGFR1 FGFRL1 FITM2 FLRT1 FLT1 FMR1NB FNDC5 FOLR2 FRZB FSTL5 FXYD4 FZD3 GABBR1 GABRA4 GABRB3 GABRQ GALNT1 GAPT

Column: 42003_2024_6839_MOESM8_ESM.pdf-5-EPHA6
Genes (43): EPHB3 ERAS EREG ERVV-2 EVC F10 F13A1 F2RL2 F7 FAIM2 FAM174A FAM209B FAM3D FAS FBLN7 FCAR FCER2 FCGR2C FCMR FCRL2 FDCSP FGB FGF18 FGF4 FGFBP1 FGFR2 FGG FJX1 FLRT2 FLT3 FN1 FNDC5 FOLR2 FRZB FUCA2 FXYD5 FZD4 GABBR1 GABRA5 GABRD GABRR1 GALNT2 GARS1

Column: 42003_2024_6839_MOESM8_ESM.pdf-5-EPHA7
Genes (43): EPHB4 ERBB2 ERFE ERVW-1 EVC2 F10 F13B F2RL3 F7 FAM168B FAM174B FAM20A FAM3D FAS FBN3 FCAR FCGR1A FCGR3A FCMR FCRL2 FETUB FGB FGF19 FGF5 FGFBP2 FGFR2 FGG FKRP FLRT2 FLT3LG FNDC10 FNDC7 FOLR3 FSHB FURIN FXYD6 FZD5 GABBR1 GABRA5 GABRE GABRR1 GALNT2 GAS1

Column: 42003_2024_6839_MOESM8_ESM.pdf-5-EPHA7_1
Genes (42): EPHB6 ERBB3 ERMAP ESAM EVI2A F10 F2 F3 F8 FAM168B FAM180A FAM20C FAP FAS FCAMR FCAR FCGR3A FCN1 FCRL3 FFAR1 FGF1 FGF2 FGF6 FGFBP3 FGFR3 FGL1 FLNB FLRT3 FLT4 FNDC4 FOLH1 FPR1 FSHR FURIN FXYD6 FZD6 GABBR2 GABRA6 GABRE GABRR1 GALP GAS6

Column: 42003_2024_6839_MOESM8_ESM.pdf-5-EPHA8
Genes (41): EPHX4 ERBB3 ERVFRD-1 ESM1 EVI2A F11 F2 F3 F8 FAM171A1 FAM180B FAM234A FAP FASLG FCAR FCGR3A FCN1 FCRL3 FFAR2 FGF10 FGF20 FGF6 FGFR1 FGFR3 FGL2 FLOT1 FLRT3 FLVCR1 FNDC4 FOLH1 FPR2 FST FUT6 FXYD7 FZD7 GABBR2 GABRB1 GABRG1 GABRR2 GALP GASK1A

Column: 42003_2024_6839_MOESM8_ESM.pdf-5-EPHA8_1
Genes (43): EPO ERBB3 ERVH48-1 ESR1 EVI2A F11 F2R F5 F9 FAM171A2 FAM187B FAM24A FAS FASLG FCAR FCER1A FCGR2A FCGR3B FCN2 FCRL4 FFAR3 FGF10 FGF21 FGF7 FGFR1 FGFR3 FIBCD1 FLRT1 FLRT3 FLVCR2 FNDC5 FOLH1 FPR2 FSTL1 FXYD1 FZD1 FZD8 GABRA1 GABRB2 GABRG2 GABRR3 GALR1 GAST

Column: 42003_2024_6839_MOESM8_ESM.pdf-5-EPHB1
Genes (43): EPOR ERBB3 ERVMER34-1 ESYT3 EVI2B F11R F2R F5 F9 FAM171B FAM187B FAM24B FAS FBLN1 FCAR FCER1G FCGR2A FCGR3B FCN3 FCRL5 FFAR4 FGF16 FGF22 FGF8 FGFR1 FGFR4 FIBIN FLRT1 FLT1 FMO5 FNDC5 FOLR1 FPR3 FSTL3 FXYD2 FZD10 FZD9 GABRA2 GABRB2 GABRG3 GAD2 GALR2 GAST

Column: 42003_2024_6839_MOESM8_ESM.pdf-5-EPHB2
Genes (43): EPPIN ERBB4 ERVMER34-1 EVA1C EXTL2 F12 F2RL1 F5 FABP5 FAM171B FAM3A FAS FBLN2 FCAR FCER1G FCGR2B FCGRT FCRL1 FCRL6 FGA FGF17 FGF23 FGF9 FGFR1 FGFR4 FITM1 FLRT1 FLT1 FMOD FNDC5 FOLR1 FRRS1L FSTL4 FXYD3 FZD2 GABBR1 GABRA3 GABRB3 GABRP GAL GALR3 GATD1 ZBED8L

Column: 42003_2024_6839_MOESM8_ESM.pdf-6-GCNT7
Genes (42): GDF3 GDPD2 GFRA1 GGH GGT6 GHRHR GJA1 GJB1 GJC2 GKN2 GLIPR1L2 GNAS GNG2 GP1BA GP9 GPC3 GPC6 GPLD1 GPR107 GPR137 GPR146 GPR153 GPR161 GPR174 GPR20 GPR31 GPR39 GPR6 GPR78 GPR88 GPRC5C GRAMD1B GRIA3 GRIK2 GRIN2B GRM3 GRP GUCA2B GYPC HAPLN1 HAS3 HCAR1

Column: 42003_2024_6839_MOESM8_ESM.pdf-6-GDE1
Genes (43): GDF5 GDPD3 GFRA1 GGH GGT7 GHRL GJA10 GJB2 GJC3 GLB1L GLP1R GLRB GNAS GNG5 GP1BA GPA33 GPC3 GPER1 GPHRB GPM6A GPR108 GPR137B GPR148 GPR156 GPR162 GPR176 GPR21 GPR32 GPR4 GPR61 GPR82 GPRC5D GRAMD1C GRIA4 GRIK2 GRIN2C GRM3 GRPR GUCY2C GYPE HAPLN2 HAS3 HCAR2

Column: 42003_2024_6839_MOESM8_ESM.pdf-6-GDF1
Genes (43): GDF6 GDPD4 GFRA2 GGT1 GGTLC1 GHSR GJA3 GJB3 GJD2 GLB1L2 GLP2R GLT1D1 GNB1 GNGT1 GP1BA GPBAR1 GPC3 GPER1 GPM6B GPR119 GPR137C GPR149 GPR157 GPR162 GPR179 GPR22 GPR33 GPR42 GPR62 GPR83 GPRC5A GPRC6A GRAMD2A GRIA4 GRIK3 GRIN2D GRM4 GSG1L GUCY2C GZMA HAPLN3 HAVCR1 HCAR3

Column: 42003_2024_6839_MOESM8_ESM.pdf-6-GDF10
Genes (42): GDF7 GDPD5 GFRA3 GGT1 GGTLC2 GHSR GJA3 GJB4 GJD3 GLDN GLRA1 GML GNB3 GNLY GP1BB GPC1 GPC4 GPHA2 GPM6B GPR12 GPR139 GPR15 GPR157 GPR17 GPR18 GPR25 GPR34 GPR45 GPR63 GPR84 GPRC5B GPX3 GREM1 GRID1 GRIK4 GRIN3A GRM5 GSG1L GUCY2D GZMA HAPLN3 HAVCR1

Column: 42003_2024_6839_MOESM8_ESM.pdf-6-GDF11
Genes (43): ACKR5 GDF9 GDPD5 GFRA4 GH1 GHSR GJA4 GJB5 GJD3 GLG1 GLRA1 GNA11 GNB3 GNPTG GP2 GPC1 GPC4 GPHB5 GPNMB GPR132 GPR141 GPR150 GPR158 GPR17 GPR26 GPR34 GPR50 GPR65 GPR84 GPRC5B GPX5 GREM2 GRID1 GRIK5 GRIN3B GRM6 GSG1L GUCY2F GZMK HAPLN4 HAVCR2 HCK LOC102724197

Column: 42003_2024_6839_MOESM8_ESM.pdf-6-GDF15
Genes (43): ACKR5 GDNF GFER GFRA4 GGT5 GH2 GINM1 GJA5 GJB6 GJD4 GLIPR1 GLRA2 GNA13 GNB4 GNRH1 GP2 GPC2 GPC5 GPI GPNMB GPR132 GPR142 GPR151 GPR15LG GPR171 GPR27 GPR35 GPR52 GPR65 GPR85 GPRC5C GPX6 GRIA1 GRID2 GRIN1 GRK7 GRM7 GSG1L2 GYPA GZMM HAS1 HBEGF HCN1

Column: 42003_2024_6839_MOESM8_ESM.pdf-6-GDF2
Genes (43): CMKLR2 GDPD1 GFOD1 GFRA4 GGT5 GHR GIP GJA8 GJB7 GKN1 GLIPR1L1 GLRA2 GNA15 GNG11 GNRH2 GP5 GPC2 GPC5 GPIHBP1 GPR135 GPR143 GPR151 GPR160 GPR173 GPR183 GPR3 GPR37 GPR55 GPR68 GPR85 GPRC5C GPX7 GRIA2 GRIK1 GRIN1 GRM1 GRM8 GSN GYPB HABP2 HAS2 HBEGF HCN2

Column: 42003_2024_6839_MOESM8_ESM.pdf-6-GDF2_1
Genes (43): GDPD1 GFOD2 GFRAL GGT5 GHRH GIPR GJA9 GJC1 GKN2 GLIPR1L2 GLRA3 GNAS GNG12 GNRHR GP6 GPC2 GPC6 GPLD1 GPR101 GPR135 GPR143 GPR152 GPR161 GPR173 GPR183 GPR3 GPR37L1 GPR55 GPR75 GPR87 GPRC5C GRAMD1A GRIA3 GRIK1 GRIN2A GRM2 GRN GUCA2A GYPC HAMP HAS3 HCAR1 HCN3

Column: 42003_2024_6839_MOESM8_ESM.pdf-7-HEPHL1
Genes (41): HHIPL2 HILPDA HLA-C HLA-DQA2 HLA-DRB4 HMGB1 HOMER3 HRH1 HSD17B13 HTR1D HTR2C HTR3E HTRA3 IBSP ICAM4 IFI30 IFNA10 IFNA5 IFNB1 IFNL1 IGDCC4 IGFBP4 IGFL4 IGLL5 IGSF23 IGSF9B IL11RA IL12RB2 IL15RA IL17RA IL18 IL1B IL1R2 IL20RA IL23A IL2RA IL32 IL33R IL3RA IL6 IL7R

Column: 42003_2024_6839_MOESM8_ESM.pdf-7-HFE
Genes (41): HHLA1 HJV HLA-DOA HLA-DQB1 HLA-DRB5 HMGB2 HP HRH2 HSD17B7 HTR1D HTR3A HTR3E HTRA4 ICAM1 ICAM5 IFI30 IFNA14 IFNA6 IFNE IFNL2 IGF1 IGFBP5 IGFLR1 IGLON5 IGSF3 IHH IL11RA IL13 IL16 IL17RA IL18 IL1B IL1RAP IL20RB IL23R IL2RB IL33 IL36R IL3RA IL6R IL9

Column: 42003_2024_6839_MOESM8_ESM.pdf-7-HFE_1
Genes (40): HHLA2 HJV HLA-DOB HLA-DQB2 HLA-E HMMR HPN HRH2 HSP90AB1 HTR1E HTR3A HTR4 HVCN1 ICAM2 ICOS IFITM1 IFNA16 IFNA7 IFNG IFNL3 IGF1R IGFBP6 IGSF1 IGSF5 IHH IL12A IL13RA1 IL16 IL17RB IL18BP IL1RAP IL21 IL24 IL2RG IL34 IL36R IL38 IL4 IL6R IL9R

Column: 42003_2024_6839_MOESM8_ESM.pdf-7-HFE_2
Genes (41): C19orf38 HJV HLA-DPA1 HLA-DQB2 HLA-F HMMR HPR HRH3 HSPB6 HTR1F HTR3B HTR5A HYAL1 ICAM2 ICOS IFITM10 IFNA16 IFNA8 IFNG IFNL4 IGF2 IGFBP7 IGL IGSF1 IGSF6 IL10 IL12B IL13RA2 IL17A IL17RC IL18R1 IL1R1 IL1RAP IL1RN IL21R IL25 IL3 IL36A IL4R IL6R IL9R

Column: 42003_2024_6839_MOESM8_ESM.pdf-7-HGFAC
Genes (40): HIGD1B HLA-A HLA-DPA1 HLA-DRA HLA-G HMSD HPSE HRH4 HTN1 HTR2A HTR3C HTR6 HYAL2 ICAM3 ICOSLG IFITM2 IFNA17 IFNAR1 IFNGR1 IFNLR1 IGFALS IGFBPL1 IGSF1 IGSF8 IL10RA IL12B IL15 IL17B IL17RC IL18RAP IL1R1 IL1RAPL1 IL1RN IL22 IL26 IL31 IL36B IL4R IL6ST ILDR1

Column: 42003_2024_6839_MOESM8_ESM.pdf-7-HHIP
Genes (41): HIGD1C HLA-A HLA-DPB1 HLA-DRB1 HLA-G HNRNPA2B1 HPSE2 HS6ST1 HTN3 HTR2A HTR3C HTR7 HYAL3 ICAM4 IDE IFITM3 IFNA2 IFNAR2 IFNGR2 IFNLR1 IGFBP1 IGFL1 IGLL1 IGSF11 IGSF9 IL10RB IL12B IL15 IL17C IL17RD IL19 IL1R1 IL1RAPL2 IL1RN IL22RA1 IL26 IL31RA IL36G IL5 IL6ST ILDR1

Column: 42003_2024_6839_MOESM8_ESM.pdf-7-HHIP_1
Genes (42): HFE HIGD2B HLA-A HLA-DPB1 HLA-DRB1 HOMER1 HPX HSD11B1L HTR1A HTR2A HTR3D HTR7 HYAL4 ICAM4 IDE IFITM5 IFNA21 IFNAR2 IFNGR2 IFNW1 IGFBP2 IGFL2 IGIP IGLL1 IGSF11 IGSF9 IL11 IL12RB1 IL15RA IL17D IL17RE IL1A IL1R2 IL2 IL22RA2 IL27 IL31RA IL33R IL36RN IL5RA IL6ST IMPG1

Column: 42003_2024_6839_MOESM8_ESM.pdf-7-HHIPL1
Genes (41): HILPDA HLA-B HLA-DQA1 HLA-DRB3 HM13 HOMER2 HRG HSD17B11 HTR1B HTR2B HTR3D HTRA1 IAPP ICAM4 IER3 IFNA1 IFNA4 IFNAR2 IFNK IGDCC3 IGFBP3 IGFL3 IGLL5 IGSF21 IGSF9B IL11RA IL12RB1 IL15RA IL17F IL17RE IL1A IL1R2 IL20 IL23A IL27RA IL31RA IL33R IL37 IL5RA IL7 INHA

Column: 42003_2024_6839_MOESM8_ESM.pdf-8-INSL5
Genes (43): C6orf58 ISLR2 ITGA2B ITGA9 ITGAV ITGB3 ITGBL1 ITLN1 ITPRIPL2 JAG1 JTB KCNA4 KCNC1 KCNE2 KCNG4 KCNH6 KCNIP2 KCNJ13 KCNJ5 KCNK16 KCNK6 KCNMB1 KCNN3 KCNQ4 KCNV1 KIAA0319 KIR2DL3 KIR2DS4 KIRREL1 KIT KLK11 KLK5 KLRB1 KLRF1 KRAS LACRT LALBA LAMP2 LAT LCAT LCN2 LDLR LGALS1

Column: 42003_2024_6839_MOESM8_ESM.pdf-8-INSL6
Genes (43): C6orf58 ISM1 ITGA3 ITGA9 ITGAV ITGB4 ITIH1 ITLN2 IYD JAG2 KARS1 KCNA5 KCNC2 KCNE3 KCNG4 KCNH6 KCNIP3 KCNJ14 KCNJ6 KCNK17 KCNK7 KCNMB2 KCNN3 KCNQ5 KCNV2 KIAA0319L KIR2DL4 KIR2DS5 KIRREL2 KITLG KLK12 KLK6 KLRC1 KLRF1 KREMEN1 LAD1 LAMA4 LAMP2 LAT2 LCAT LCN6 LDLR LGALS3

Column: 42003_2024_6839_MOESM8_ESM.pdf-8-INSR
Genes (43): C5orf15 ISM2 ITGA4 ITGAD ITGAX ITGB5 ITIH2 ITM2A IZUMO1 JAM2 KAZALD1 KCNA5 KCNC3 KCNE4 KCNH1 KCNH7 KCNJ1 KCNJ15 KCNJ8 KCNK18 KCNK7 KCNMB3 KCNN4 KCNQ5 KIAA0319L KIR2DL5A KIR3DL1 KIRREL2 KITLG KLK13 KLK7 KLRC1 KLRF2 KREMEN2 LAG3 LAMA4 LAMP5 LAX1 LCK LCN8 LDLRAD2 LEP LGALS3

Column: 42003_2024_6839_MOESM8_ESM.pdf-8-INSR_1
Genes (43): ITFG1 ITGA5 ITGAE ITGB1 ITGB6 ITIH3 ITM2B IZUMO1R JAM3 KCNA1 KCNA6 KCNC4 KCNE4 KCNH2 KCNH7 KCNJ1 KCNJ16 KCNJ9 KCNK2 KCNK7 KCNMB4 KCNQ1 KCNS1 KCTD12 KIAA2013 KIR2DL5B KIR3DL2 KIRREL3 KITLG KLK14 KLK7 KLRC2 KLRG1 KREMEN2 LAG3 LAMB2 LAPTM4B LAX1 LCK LCN9 LDLRAD3 LEPR LGALS3BP

Column: 42003_2024_6839_MOESM8_ESM.pdf-8-INSRR
Genes (43): C18orf54 ITFG1 ITGA6 ITGAL ITGB1 ITGB7 ITIH4 ITM2B IZUMO2 JAM3 KCNA10 KCNA7 KCND1 KCNE5 KCNH2 KCNH8 KCNJ10 KCNJ18 KCNK1 KCNK2 KCNK9 KCNN1 KCNQ1 KCNS2 KDR KIDINS220 KIR2DS1 KIR3DL3 KIRREL3 KL KLK15 KLK8 KLRC2 KLRG2 KRT10 LAIR1 LAMB3 LAYN LCN1 LCN9 LEAP2 LEPR LGALS7

Column: 42003_2024_6839_MOESM8_ESM.pdf-8-ISG15
Genes (43): C18orf54 ITGA10 ITGA7 ITGAM ITGB1 ITGB8 ITIH6 ITM2C IZUMO2 JAML KCNA2 KCNAB2 KCND2 KCNG1 KCNH3 KCNIP1 KCNJ11 KCNJ2 KCNK10 KCNK3 KCNMA1 KCNN2 KCNQ2 KCNS3 KEL KIR2DL1 KIR2DS2 KIR3DS1 KISS1 KL KLK2 KLK9 KLRC3 KLRK1 KRT19 LAIR2 LAMC1 LAYN LCN10 LCP1 LECT2 LEPR LGALS9

Column: 42003_2024_6839_MOESM8_ESM.pdf-8-ISLR
Genes (43): ITGA11 ITGA7 ITGAM ITGB1 ITGB8 ITLN1 ITPRIP IZUMO3 JAML KCNA2 KCNB1 KCND3 KCNG1 KCNH4 KCNIP1 KCNJ11 KCNJ3 KCNK12 KCNK4 KCNMA1 KCNN2 KCNQ2 KCNT1 KERA KIR2DL1 KIR2DS2 KIR3DS1 KISS1R KLB KLK3 KLKB1 KLRC4 KNG1 KRTDAP LAIR2 LAMC3 LAT LBP LCN12 LCT LEFTY1 LGALS1 LGALS9

Column: 42003_2024_6839_MOESM8_ESM.pdf-8-ISLR_1
Genes (42): ITGA2 ITGA8 ITGAM ITGB2 ITGBL1 ITLN1 ITPRIPL1 IZUMO4 JCHAIN KCNA3 KCNB2 KCNE1 KCNG3 KCNH5 KCNIP2 KCNJ12 KCNJ4 KCNK13 KCNK5 KCNMB1 KCNN3 KCNQ3 KCNT2 KIAA0319 KIR2DL2 KIR2DS3 KIT KLK10 KLK4 KLKB1 KLRD1 KNG1 L1CAM LALBA LAMP1 LAT LBP LCN15 LCTL LEFTY2 LGALS1 LGALS9

Column: 42003_2024_6839_MOESM8_ESM.pdf-9-LGR6
Genes (43): LIF LILRA5 LILRB5 LINGO3 LIPI LMBR1L LOXL1 LPAR4 LPL LRFN4 LRP1 LRP8 LRRC19 LRRC4 LRRC8C LRRTM1 LSAMP LTB LTF LY6G5C LY6L LYNX1 LYPD6 LYSMD4 MADCAM1 MALL MARCKSL1 MAS1 MBL2 MCAM MCOLN3 MEGF11 MEP1A METRNL MFAP4 MFSD8 MICB MLNR MMP14 MMP2 MMP28 MMRN2 SLC71A1

Column: 42003_2024_6839_MOESM8_ESM.pdf-9-LHB
Genes (43): LIFR LILRA5 LIM2 LINGO4 LIPI LMBRD1 LOXL2 LPAR5 LPO LRFN5 LRP10 LRP8 LRRC25 LRRC4B LRRC8D LRRTM2 LSP1 LTB4R LTK LY6G5C LY86 LYPD1 LYPD6 LYVE1 MADCAM1 MAMDC2 MARCKSL1 MAS1L MC1R MCEMP1 MCOLN3 MEGF6 MEP1B METRNL MFAP5 MIF MME MMP14 MMP20 MMP3 MOG SLC67A2 SLC71A2

Column: 42003_2024_6839_MOESM8_ESM.pdf-9-LHCGR
Genes (43): LILRA1 LILRA6 LIM2 LIPC LIPK LMBRD1 LOXL3 LPAR5 LRCH3 LRG1 LRP11 LRP8 LRRC26 LRRC4C LRRC8E LRRTM3 LSR LTB4R LUM LY6G6C LY86 LYPD2 LYPD6B LYZ MAG MAMDC4 MARCO MASP1 MC1R MCHR1 MDGA1 MEGF9 MEP1B METTL24 MFGE8 MGAT4A MILR1 MMEL1 MMP15 MMP21 MMP7 MOG SLC71A2
